Paper: PMC4736761
Gene lists read by software from the paper's tables and supplementary files (Rummagene). Names were converted to human gene symbols, whatever the organism studied; row order is not kept.

Column: SCI2016-1894782.nxml--Gene
Caption: In **Table 1**  Genes differentially expressed (p ≤ 0.01 and 1.5-fold) at a minimum of one time point in UT-SCC-14 xenografts after radiation↑CD44ALDHMETOCT3/4BMI1NOTCH1NANOGSOX2CD133Total
Genes (7): NANOG, NOTCH1, PROM1, BMI1, CD44, MET, SOX2
